Paper: PMC3943230
Source: Rummagene, which extracts columns of genes from supplementary tables. Genes are given as human symbols even where the study used another organism, and not in the table's order.

Column: jrd-59-001.nxml--GATA_factors
Caption: and proteins of all six GATA factors were detected during the embryonic development process (**Table 1**)  GATA Transcription factor mRNA and protein expression in miceGATA1GATA2GATA3GATA4GATA5GATA6
Genes (6): GATA1, GATA2, GATA6, GATA3, GATA5, GATA4
